Source: Rummagene, which extracts columns of genes from supplementary tables. Genes are given as human symbols even where the study used another organism, and not in the table's order.

Genes (1517): ABCA12, ABCB5, ABCB7, ABCB8, ABCC10, ABCC3, ABCC5, ABCC8, ABCF2, ABITRAM, ABLIM2, ABTB3, ACACB, ACAD10, ACAP2, ACBD6, ACOX2, ACP3, ACP5, ACTA1, ACTA2, ACTN2, ACTR3B, ACTR3C, ADAM12, ADAM19, ADAMTS10, ADCK2, ADCY2, ADGRD1, ADGRF4, ADGRG2, ADH5, ADHFE1, ADIPOR2, ADPGK, AEN, AFG2A, AGA, AGAP4, AGFG2, AGL, AGO2, AGPAT4, AGT, AGXT, AHCYL2, AK4, AKAP12, AKAP9, AKR1B1, AKR1C2, AKT3, ALDH6A1, ALMS1, ALPK1, ALPK2, ALPL, AMER1, AMMECR1L, ANAPC1, ANAPC2, ANK2, ANKRD13D, ANKRD17, ANKRD18B, ANKRD30A, ANKRD62, ANO10, ANO5, ANXA1, AP1S1, AP2M1, AP4E1, AP5B1, AP5M1, APOBEC3B, APOBEC3C, APOBEC3D, APOBEC3F, APOBEC3H, APOF, APOL1, APOL2, APOL3, APOL6, AQP5, ARAF, ARAP3, ARF3, ARHGAP18, ARHGAP20, ARHGAP31, ARHGAP44, ARHGEF10L, ARHGEF37, ARL4C, ARL5A, ARL6IP1, ARL8B, ARMCX5, ARMH4, ARNT2, ARSD, ASB11, ASB6, ASF1B, ASMTL, ASS1, ATF2, ATP10D, ATP13A3, ATP5MF, ATP6AP1, ATP6AP2, ATP6V0A4, ATP6V1F, ATXN1, ATXN10, ATXN7L1, AZGP1, B3GNT5, B3GNT7, B4GALT4, B9D1, BARX1, BAX, BAZ1B, BCAP31, BCAS1, BCAS4, BCL7B, BCL7C, BCO1, BDKRB2, BEX1, BEX3, BHLHE40, BICDL1, BICRAL, BKGD, BMERB1, BMP2, BMP7, BNIP5, BOC, BPGM, BRK1, BRWD3, BSN, BTN3A1, BTN3A2, BUD23, BYSL, C14orf132, C17orf67, C1QBP, C1QL1, C1QTNF3, C1R, C1S, C21orf58, C2CD3, C2CD4C, C5orf63, C6orf52, C8orf82, C9orf40, CA5B, CABIN1, CACNA1C, CACNA1H, CACNB1, CALCA, CALML5, CAMK2N2, CAMKK1, CAND1, CAPN13, CAPN14, CAPN5, CAPS, CARHSP1, CASP3, CASP8, CATSPERT, CBLL1, CBR3, CBY1, CCDC154, CCDC159, CCDC186, CCDC191, CCDC50, CCDC69, CCDC7, CCDC77, CCDC80, CCDC85C, CCDC88C, CCDC90B, CCN4, CCNB3, CCND2, CCNG1, CCNL1, CCPG1, CD47, CDC42SE1, CDC50A, CDCA3, CDH13, CDK16, CDK5, CDKL5, CDKN1A, CDKN2A, CDKN2AIP, CDKN2D, CDYL, CECR2, CEMIP, CENPU, CEP192, CEP295, CEP85L, CETN2, CFAP45, CFAP58, CFAP65, CGREF1, CHCHD7, CHD9, CHI3L1, CHMP2B, CHN1, CHPF2, CHRD, CHRM2, CHST15, CHST8, CIMIP2B, CIP2A, CIZ1, CLASP1, CLCN4, CLCN5, CLDN3, CLEC7A, CMPK2, CNNM4, CNOT12, CNTN3, CNTNAP1, CNTNAP2, COG2, COG5, COIL, COL13A1, COL18A1, COL1A1, COL23A1, COL28A1, COL4A2, COL5A1, COL6A1, COL6A2, COL6A3, COL7A1, COMMD5, COQ4, COQ7, COQ8A, CORO1B, CORO1C, COX15, COX18, COX7B2, COXFA4L2, CPNE8, CPPED1, CPSF1, CPSF4, CPSF6, CRABP2, CRACR2A, CRHR1, CRIP2, CRISPLD2, CRTC3, CRY2, CSF2RA, CSNK2A2, CT83, CTNNB1, CTPS1, CTSV, CUL1, CUL4A, CUL7, CUL9, CWC15, CX3CL1, CXXC5, CXorf38, CYB5A, CYP1A2, CYP2S1, CYP4B1, CYREN, CYRIA, CYSLTR1, DBR1, DCDC1, DCLRE1A, DCLRE1C, DCUN1D1, DDB2, DDHD2, DDI2, DDIT3, DDO, DDX17, DDX43, DDX60, DDX60L, DEF6, DENND11, DENND2A, DENND2B, DENND2C, DENND4B, DEUP1, DGAT1, DGKG, DHFR2, DHRS13, DHRS2, DHRS7, DLG1, DMBX1, DMXL2, DNAH2, DNAH3, DNAI1, DNAJB2, DNAJC10, DNAJC15, DNAJC18, DNAJC19, DNAJC25, DNASE1, DNM1, DNPH1, DOCK3, DPH7, DPP7, DPY30, DPYSL4, DPYSL5, DR1, DRAXIN, DRC12, DRC9, DSCC1, DTNA, DTWD1, DTX3L, DUOX1, DUSP14, DXO, DYNC2H1, DYSF, DZIP3, ECEL1, EEF1E1, EEF2, EFHB, EFNB1, EFR3B, EGFL7, EHMT1, EIF1AD, EIF2AK4, EIF3A, EIF3E, EIF3H, EIF3L, EIF4A2, EIF4E2, ELK1, ELOVL3, ELP2, EMD, EML5, EMP2, EN1, ENG, ENO2, ENPP2, ENPP3, ENTPD3, ENTPD7, EOLA1, EPB41L3, EPHA3, EPHB4, EPM2AIP1, EPN1, ERV3-1, ERVH48-1, ERVMER34-1, ESR1, ESYT1, ETS1, ETV5, EVA1B, EVI5, EXOC4, EXT1, F12, F3, FAAH2, FAAP20, FADS3, FAM107B, FAM110C, FAM120AOS, FAM131B, FAM133A, FAM135B, FAM13C, FAM167A, FAM228B, FAM241B, FAM43B, FAM50A, FAM53C, FANCE, FARS2, FAXDC2, FBLN2, FBXL6, FBXL7, FBXO22, FCGRT, FCHSD2, FEM1B, FEZ1, FFAR2, FGFR2, FHDC1, FHIP2A, FHL1, FIS1, FMC1-LUC7L2, FMR1, FNBP1L, FNIP1, FNTA, FOXD2, FOXF2, FPGS, FRRS1, FSCN1, FUT9, FXR1, FYRD1, FYTTD1, FZD6, FZD7, G0S2, G6PD, GABARAPL1, GABRD, GALC, GALNT8, GAPVD1, GAS2L3, GAS7, GATM, GBP1, GBP3, GCC2, GDF7, GDI1, GEM, GFPT2, GFUS, GHRHR, GIGYF1, GIMAP2, GIMAP6, GINS4, GJC1, GJC3, GK, GLB1L, GMPR, GNAI2, GNB2, GNG2, GOLM1, GP2, GPAA1, GPATCH2, GPC1, GPD1, GPKOW, GPLD1, GPM6B, GPNMB, GPR137B, GPRASP2, GPRASP3, GPRC5B, GPRC5C, GRAMD1B, GRHL3, GRIN3A, GRIPAP1, GRTP1, GSDMA, GSPT1, GSTA1, GSTA2, GSTCD, GSTM4, GTF2I, GTF2IRD2B, GTPBP1, H2AJ, H2BC21, HACD2, HADHB, HAS3, HCAR1, HDAC11, HDAC5, HDGFL3, HEATR3, HEG1, HELZ2, HEPH, HFE, HGH1, HGSNAT, HHLA2, HIPK2, HIVEP1, HKDC1, HLA-DMA, HLA-DPA1, HLTF, HMGN2, HOMEZ, HOOK1, HOOK3, HOXB2, HOXC8, HOXD8, HPS3, HRH1, HS1BP3, HSD17B10, HSD17B7, HSF1, HSPA14, HSPB8, HUWE1, IBTK, ICA1, ICAM1, ICE2, ID1, ID3, IDH3G, IDS, IER5L, IFI27, IFI27L2, IFI35, IFI44, IFI44L, IFI6, IFIH1, IFIT1, IFIT2, IFIT3, IFIT5, IFITM10, IFNGR2, IFT57, IGF1R, IGF2BP1, IGF2BP3, IGFBP3, IGFBP4, IGSF11, IHH, IKBKG, IL13RA2, IL15RA, IL17D, IL17RD, IL18, IL1RAP, IL2RG, IL34, ING4, INSM1, INTS15, INTU, IQSEC2, IRAK1, IREB2, IRS4, IRX3, IRX4, ISG15, ISG20, ISX, ITGAM, ITGB2, ITPR1, IWS1, JHY, JRK, JUND, KANK2, KBTBD6, KBTBD7, KCNAB2, KCNE4, KCNH3, KCNH6, KCNK3, KCNMB4, KCNN3, KCNQ5, KCTD10, KDM5C, KEAP1, KIAA0319, KIAA0513, KIAA0753, KIAA1958, KIF15, KIF1A, KIF1C, KIF5C, KLC2, KLF10, KLHDC10, KLHL15, KLK11, KLK12, KLK4, KMT2C, KMT5B, KNDC1, KPNA4, KPNA6, KRABD3, KRABD4, KRT12, KRT19, KRT20, KRT75, KSR1, KYAT3, L1CAM, L2HGDH, LAMB3, LARP4B, LASP1, LATS2, LCN2, LDHA, LDLRAD1, LEO1, LGALSL, LIMK2, LPAR6, LRCH4, LRFN4, LRIG2, LRIG3, LRP1, LRP1B, LRP5, LRRC20, LRRC23, LRRC31, LRRC37A3, LRRC61, LRRC8B, LRRK2, LSR, LTBP1, LTBP2, LXN, LY6E, LYPD5, LYRM4, LZTS1, MACC1, MAF1, MAGED1, MAGEH1, MAGI3, MAGIX, MAN2A2, MAOB, MAP1A, MAP1B, MAP2K5, MAP3K2, MAP3K20, MAP4K3, MAPK15, MAPK8IP1, MAPKAP1, MAPKAPK3, MAPRE3, MARS2, MBNL3, MC1R, MCAM, MDH2, MDN1, ME2, MECP2, MED17, MED25, MED28, MED29, MELTF, METRN, METRNL, MFHAS1, MGA, MGAT3, MGAT5B, MICALL1, MID1IP1, MIEF1, MINAR1, MINDY3, MIOS, MKLN1, MKX, MLF1, MMEL1, MMP20, MNAT1, MOCOS, MOGAT2, MON1B, MOSPD1, MPP1, MPP2, MPST, MRAS, MROH2A, MS4A14, MS4A7, MSI1, MSL2, MSX1, MT-ND1, MT1G, MT1M, MTM1, MTMR12, MTMR2, MTOR, MTPAP, MTSS1, MTX3, MX1, MX2, MXD1, MYBPC1, MYH15, MYH3, MYLK, MYO1E, MYO1H, MYO5C, MYRIP, MYSM1, N4BP1, NAA50, NAB2, NADK, NAP1L3, NAPB, NAPRT, NBPF1, NCBP2, NCK1, NCOA5, NDE1, NDRG3, NDRG4, NDUFA1, NDUFS8, NDUFV1, NECAB3, NEFH, NEFL, NEIL1, NEIL3, NEK3, NES, NETO1, NEURL3, NEXMIF, NFASC, NFATC1, NFATC2, NFIA, NFXL1, NGEF, NGFR, NGRN, NHLRC2, NIFK, NIPA2, NKAIN1, NKAIN2, NKAP, NKD2, NLRC5, NLRP1, NMB, NMU, NOB1, NOM1, NPTX2, NPY, NPY4R, NR3C1, NSG1, NTF3, NTMT1, NTN1, NUAK2, NUDT19, NUMBL, NUP188, NUP205, NUP54, NUP88, NUPR1, NXPH4, OAS1, OAS3, OBSL1, ODAD1, ODAD3, OFD1, OGFOD1, OLFM1, OLFML3, OPLAH, OR51E1, OR51E2, ORC5, OSBPL5, OTUB2, OTUD5, OXSR1, P2RX7, P3H2, PABPC4, PADI2, PAG1, PAIP2, PANK1, PANX2, PARD3, PARP10, PARP14, PARP9, PAX3, PAX5, PCBP3, PCBP4, PCDHB10, PCLO, PCOLCE2, PCP4L1, PCYT1A, PCYT1B, PDE2A, PDK3, PDLIM3, PDP2, PDSS2, PDZD4, PDZRN3, PEA15, PEBP1, PELI2, PEX1, PFKFB3, PFN2, PGAP6, PGK1, PGLYRP2, PHETA1, PHEX, PHKA2, PHLDA3, PI4KA, PIGX, PIH1D1, PIM2, PIP5K1A, PKD1L1, PKHD1L1, PKN3, PKP2, PLA2G2A, PLA2G4C, PLA2R1, PLAAT4, PLB1, PLCG2, PLCL2, PLEKHG4, PLEKHS1, PLK1, PLOD2, PLOD3, PLPP1, PLSCR1, PLXNB3, PM20D1, PMAIP1, POGZ, POLA1, POLE4, POLG, POLH, POLR1B, POLR1C, POLR1D, POLR1E, POLR2D, POLR2M, POM121, POM121C, POMGNT2, POR, PORCN, POTEE, POTEG, POTEH, POTEM, POU2AF1, POU2AF3, POU4F1, PPARG, PPEF1, PPFIA1, PPFIA4, PPID, PPM1D, PPP1R10, PPP1R15B, PPP1R21, PPP1R9A, PPP2R5D, PPP4R4, PPT2, PQBP1, PRAG1, PRDM16, PREPL, PRIMPOL, PRKAA2, PRKAG2, PRKG1, PRMT2, PRNP, PROSER1, PROX1, PRPF18, PRPH, PRPS1, PRPS2, PRR14L, PRR29, PSD4, PSMB8, PSMB9, PSMC4, PSMD10, PSMD2, PSME4, PTCHD4, PTK2, PTPN14, PTPN18, PTPN5, PTPRE, PTPRH, PTPRN2, PTPRS, QKI, QSOX1, RAB11FIP4, RAB15, RAB5B, RAB6B, RAB9A, RABEP1, RABGGTA, RAC3, RAET1E, RAET1L, RARA, RASA3, RASGRP3, RASL11B, RASSF1, RASSF2, RASSF4, RBBP7, RBL2, RBM28, RBM3, RBM41, RBM43, RBP4, RCBTB1, RCC1L, RCC2, RCCD1, RCHY1, RDH12, REEP2, RELB, REPIN1, RERG, RET, RETREG2, REV3L, RFC4, RFPL2, RGMA, RGS10, RGS7BP, RHEB, RHEBL1, RHOD, RHPN1, RIBC1, RIC8B, RIMOC1, RIMS2, RINT1, RIOK1, RIPPLY3, RLIM, RMDN3, RMND5A, RNF113A, RNF13, RNF133, RNF168, RNF208, RNPEP, ROPN1B, ROR2, RPAIN, RPL26, RPL3, RPL4, RPL7L1, RPLP1, RPP38, RPRD2, RPS10, RPS25, RPS27L, RPS6, RPS6KB2, RRAGB, RREB1, RRP15, RRP36, RSAD2, RSBN1L, RSRC1, RTCA, RTKN2, RTL8C, RTP4, RUNDC3A, RUNDC3B, RYK, S100A9, S1PR3, S1PR5, SACK1H, SACS, SAGE1, SAMD11, SAMD5, SANBR, SAP30L, SAT1, SAT2, SCARB2, SCG2, SCN2A, SCN4B, SCNN1B, SCNN1G, SCRIB, SCYL3, SDAD1, SDC3, SDHD, SDK2, SEC22A, SEC24B, SEC62, SEH1L, SEMA3C, SEMA4G, SEMA5A, SEMA6D, SENP5, SERAC1, SERPINA1, SETD7, SETDB1, SETMAR, SFMBT2, SFR1, SFXN5, SGPP2, SH3BGR, SH3KBP1, SHANK2, SHE, SHFL, SHISA3, SHROOM1, SHROOM2, SHROOM3, SINHCAF, SIPA1, SKIDA1, SLC12A9, SLC15A1, SLC15A2, SLC15A3, SLC16A3, SLC19A2, SLC1A5, SLC22A17, SLC23A1, SLC25A18, SLC25A24, SLC25A4, SLC25A48, SLC27A4, SLC27A5, SLC2A8, SLC30A1, SLC33A2, SLC35A2, SLC35A3, SLC35B3, SLC35D2, SLC35F3, SLC37A2, SLC37A3, SLC39A6, SLC43A2, SLC4A2, SLC4A3, SLC52A2, SLC5A4, SLC6A17, SLC6A8, SLC7A6, SLC9A9, SLFN11, SLFN12, SLFN13, SLTM, SMARCB1, SMC1A, SMC4, SMCHD1, SMIM13, SMS, SMTNL1, SNAP23, SND1, SNRK, SNTA1, SNX18, SNX29, SOCS3, SOCS6, SOWAHA, SOX2, SOX21, SP100, SP110, SP5, SPACA9, SPAG16, SPAG4, SPAG5, SPAG8, SPATC1L, SPATS2L, SPG11, SPIDR, SPIN4, SPPL2A, SQSTM1, SRGN, SRP72, SRPX2, SRSF8, SSBP1, SSBP3, SSH3, ST6GAL2, ST6GALNAC4, STAG2, STARD3NL, STC1, STEAP3, STK32A, STK32C, STMND1, STON1, STOX2, STX2, STXBP1, STXBP6, STYK1, SULT1B1, SUPT3H, SUSD5, SUV39H1, SUV39H2, SVIP, SYNE3, SYNM, SYNPO2, SYP, SYPL1, SYT13, SYT7, TACC1, TADA2A, TAF10, TAF1D, TAF6, TAF9B, TANGO6, TAP1, TAP2, TAPBPL, TARBP1, TBC1D13, TBC1D22B, TBC1D24, TBC1D25, TBCCD1, TBL1X, TBX15, TCEAL3, TCEAL4, TCERG1L, TCP11L2, TDRD1, TEAD1, TEAD3, TFAP2C, TFE3, TFG, TGM2, THEM6, TIAM1, TIGD5, TIMM17A, TIMM21, TIMM9, TIMP3, TIMP4, TINCR, TLCD1, TLCD5, TLR4, TLX1, TM6SF1, TMEM120A, TMEM121, TMEM132A, TMEM135, TMEM14C, TMEM158, TMEM170B, TMEM178A, TMEM183A, TMEM185A, TMEM187, TMEM200B, TMEM203, TMEM213, TMEM238L, TMEM243, TMEM33, TMEM59L, TMEM79, TMEM86A, TMOD2, TMOD3, TMPRSS3, TMPRSS4, TMSB15B, TMUB1, TNFAIP1, TNFAIP2, TNFRSF10A, TNFRSF10B, TNFSF8, TNNI3, TNPO3, TNS1, TNS4, TOP1MT, TOP2A, TOP3B, TPI1, TPPP, TRAF1, TRAFD1, TRAPPC14, TRAPPC2, TRAPPC8, TRAPPC9, TREX1, TRIM21, TRIM24, TRIM29, TRIM36, TRIM43, TRIM59, TRIM9, TRIP11, TRIP6, TRMT13, TRMT1L, TRMT5, TRMT61A, TRPC1, TSHZ3, TSLIG1, TSPAN10, TSPAN13, TSPAN7, TSPAN9, TSPYL2, TSR2, TTC14, TTC7A, TTLL11, TTYH2, TUBA1A, TUBA4A, TUBB3, TUBB6, TULP4, U2AF2, UAP1, UBA1, UBA7, UBE2D1, UBE2H, UBE2L6, UBE2V2, UBN2, UBQLN2, UBR2, UGGT1, UGT2B17, ULK3, UNC45A, UPF2, UPRT, URB2, URM1, USO1, USP11, USP14, USP24, USP27X, USP5, USP51, USP9X, UTS2B, VARS1, VDAC3, VIM, VLDLR, VMA21, VPS33B, VSIG10, VSIR, VTN, VWA5B1, VWA5B2, WASHC2C, WASHC3, WDR13, WDR18, WDR45, WDR53, WDR5B, WNT10B, WNT5B, WT1, WWC1, XAF1, XG, XIAP, XPO5, XTBD1, XYLT1, YIPF3, YWHAG, YWHAZ, ZBTB18, ZBTB7C, ZC3H12B, ZC3H12C, ZC3HAV1L, ZC3HC1, ZC4H2, ZCCHC12, ZDHHC11B, ZDHHC2, ZDHHC3, ZFAND2B, ZFYVE16, ZMAT2, ZMAT3, ZMYND10, ZMYND19, ZNF117, ZNF136, ZNF148, ZNF182, ZNF185, ZNF189, ZNF226, ZNF251, ZNF263, ZNF274, ZNF28, ZNF280D, ZNF3, ZNF318, ZNF326, ZNF331, ZNF394, ZNF398, ZNF404, ZNF471, ZNF496, ZNF525, ZNF560, ZNF561, ZNF583, ZNF587B, ZNF610, ZNF623, ZNF665, ZNF674, ZNF689, ZNF696, ZNF7, ZNF70, ZNF710, ZNF74, ZNF746, ZNF765, ZNF777, ZNF783, ZNF784, ZNF786, ZNF787, ZNF800, ZNF813, ZNF814, ZNF83, ZNF845, ZNHIT1, ZP3, ZSCAN21, ZSCAN25, ZSWIM6, ZWINT
Column: jci-133-162148-s218.xlsx-ARPC_only_responder_v_non_resp-ID
Caption: Supplemental data set 2

Genes (1516): ABCA12, ABCB5, ABCB7, ABCB8, ABCC10, ABCC3, ABCC5, ABCC8, ABCF2, ABITRAM, ABLIM2, ABTB3, ACACB, ACAD10, ACAP2, ACBD6, ACOX2, ACP3, ACP5, ACTA1, ACTA2, ACTN2, ACTR3B, ACTR3C, ADAM12, ADAM19, ADAMTS10, ADCK2, ADCY2, ADGRD1, ADGRF4, ADGRG2, ADH5, ADHFE1, ADIPOR2, ADPGK, AEN, AFG2A, AGA, AGAP4, AGFG2, AGL, AGO2, AGPAT4, AGT, AGXT, AHCYL2, AK4, AKAP12, AKAP9, AKR1B1, AKR1C2, AKT3, ALDH6A1, ALMS1, ALPK1, ALPK2, ALPL, AMER1, AMMECR1L, ANAPC1, ANAPC2, ANK2, ANKRD13D, ANKRD17, ANKRD18B, ANKRD30A, ANKRD62, ANO10, ANO5, ANXA1, AP1S1, AP2M1, AP4E1, AP5B1, AP5M1, APOBEC3B, APOBEC3C, APOBEC3D, APOBEC3F, APOBEC3H, APOF, APOL1, APOL2, APOL3, APOL6, AQP5, ARAF, ARAP3, ARF3, ARHGAP18, ARHGAP20, ARHGAP31, ARHGAP44, ARHGEF10L, ARHGEF37, ARL4C, ARL5A, ARL6IP1, ARL8B, ARMCX5, ARMH4, ARNT2, ARSD, ASB11, ASB6, ASF1B, ASMTL, ASS1, ATF2, ATP10D, ATP13A3, ATP5MF, ATP6AP1, ATP6AP2, ATP6V0A4, ATP6V1F, ATXN1, ATXN10, ATXN7L1, AZGP1, B3GNT5, B3GNT7, B4GALT4, B9D1, BARX1, BAX, BAZ1B, BCAP31, BCAS1, BCAS4, BCL7B, BCL7C, BCO1, BDKRB2, BEX1, BEX3, BHLHE40, BICDL1, BICRAL, BKGD, BMERB1, BMP2, BMP7, BNIP5, BOC, BPGM, BRK1, BRWD3, BSN, BTN3A1, BTN3A2, BUD23, BYSL, C14orf132, C17orf67, C1QBP, C1QL1, C1QTNF3, C1R, C1S, C21orf58, C2CD3, C2CD4C, C5orf63, C6orf52, C8orf82, C9orf40, CA5B, CABIN1, CACNA1C, CACNA1H, CACNB1, CALCA, CAMK2N2, CAMKK1, CAND1, CAPN13, CAPN14, CAPN5, CAPS, CARHSP1, CASP3, CASP8, CATSPERT, CBLL1, CBR3, CBY1, CCDC154, CCDC159, CCDC186, CCDC191, CCDC50, CCDC69, CCDC7, CCDC77, CCDC80, CCDC85C, CCDC88C, CCDC90B, CCN4, CCNB3, CCND2, CCNG1, CCNL1, CCPG1, CD47, CDC42SE1, CDC50A, CDCA3, CDH13, CDK16, CDK5, CDKL5, CDKN1A, CDKN2A, CDKN2AIP, CDKN2D, CDYL, CECR2, CEMIP, CENPU, CEP192, CEP295, CEP85L, CETN2, CFAP45, CFAP58, CFAP65, CGREF1, CHCHD7, CHD9, CHI3L1, CHMP2B, CHN1, CHPF2, CHRD, CHRM2, CHST15, CHST8, CIMIP2B, CIP2A, CIZ1, CLASP1, CLCN4, CLCN5, CLDN3, CLEC7A, CMPK2, CNNM4, CNOT12, CNTN3, CNTNAP1, CNTNAP2, COG2, COG5, COIL, COL13A1, COL18A1, COL1A1, COL23A1, COL28A1, COL4A2, COL5A1, COL6A1, COL6A2, COL6A3, COL7A1, COMMD5, COQ4, COQ7, COQ8A, CORO1B, CORO1C, COX15, COX18, COX7B2, COXFA4L2, CPNE8, CPPED1, CPSF1, CPSF4, CPSF6, CRABP2, CRACR2A, CRHR1, CRIP2, CRISPLD2, CRTC3, CRY2, CSF2RA, CSNK2A2, CT83, CTNNB1, CTPS1, CTSV, CUL1, CUL4A, CUL7, CUL9, CWC15, CX3CL1, CXXC5, CXorf38, CYB5A, CYP1A2, CYP2S1, CYP4B1, CYREN, CYRIA, CYSLTR1, DBR1, DCDC1, DCLRE1A, DCLRE1C, DCUN1D1, DDB2, DDHD2, DDI2, DDIT3, DDO, DDX17, DDX43, DDX60, DDX60L, DEF6, DENND11, DENND2A, DENND2B, DENND2C, DENND4B, DEUP1, DGAT1, DGKG, DHFR2, DHRS13, DHRS2, DHRS7, DLG1, DMBX1, DMXL2, DNAH2, DNAH3, DNAI1, DNAJB2, DNAJC10, DNAJC15, DNAJC18, DNAJC19, DNAJC25, DNASE1, DNM1, DNPH1, DOCK3, DPH7, DPP7, DPY30, DPYSL4, DPYSL5, DR1, DRAXIN, DRC12, DRC9, DSCC1, DTNA, DTWD1, DTX3L, DUOX1, DUSP14, DXO, DYNC2H1, DYSF, DZIP3, ECEL1, EEF1E1, EEF2, EFHB, EFNB1, EFR3B, EGFL7, EHMT1, EIF1AD, EIF2AK4, EIF3A, EIF3E, EIF3H, EIF3L, EIF4A2, EIF4E2, ELK1, ELOVL3, ELP2, EMD, EML5, EMP2, EN1, ENG, ENO2, ENPP2, ENPP3, ENTPD3, ENTPD7, EOLA1, EPB41L3, EPHA3, EPHB4, EPM2AIP1, EPN1, ERV3-1, ERVH48-1, ERVMER34-1, ESR1, ESYT1, ETS1, ETV5, EVA1B, EVI5, EXOC4, EXT1, F12, F3, FAAH2, FAAP20, FADS3, FAM107B, FAM110C, FAM120AOS, FAM131B, FAM133A, FAM135B, FAM13C, FAM167A, FAM228B, FAM241B, FAM43B, FAM50A, FAM53C, FANCE, FARS2, FAXDC2, FBLN2, FBXL6, FBXL7, FBXO22, FCGRT, FCHSD2, FEM1B, FEZ1, FFAR2, FGFR2, FHDC1, FHIP2A, FHL1, FIS1, FMC1-LUC7L2, FMR1, FNBP1L, FNIP1, FNTA, FOXD2, FOXF2, FPGS, FRRS1, FSCN1, FUT9, FXR1, FYRD1, FYTTD1, FZD6, FZD7, G0S2, G6PD, GABARAPL1, GABRD, GALC, GALNT8, GAPVD1, GAS2L3, GAS7, GATM, GBP1, GBP3, GCC2, GDF7, GDI1, GEM, GFPT2, GFUS, GHRHR, GIGYF1, GIMAP2, GIMAP6, GINS4, GJC1, GJC3, GK, GLB1L, GMPR, GNAI2, GNB2, GNG2, GOLM1, GP2, GPAA1, GPATCH2, GPC1, GPD1, GPKOW, GPLD1, GPM6B, GPNMB, GPR137B, GPRASP2, GPRASP3, GPRC5B, GPRC5C, GRAMD1B, GRHL3, GRIN3A, GRIPAP1, GRTP1, GSDMA, GSPT1, GSTA1, GSTA2, GSTCD, GSTM4, GTF2I, GTF2IRD2B, GTPBP1, H2AJ, H2BC21, HACD2, HADHB, HAS3, HCAR1, HDAC11, HDAC5, HDGFL3, HEATR3, HEG1, HELZ2, HEPH, HFE, HGH1, HGSNAT, HHLA2, HIPK2, HIVEP1, HKDC1, HLA-DMA, HLA-DPA1, HLTF, HMGN2, HOMEZ, HOOK1, HOOK3, HOXB2, HOXC8, HOXD8, HPS3, HRH1, HS1BP3, HSD17B10, HSD17B7, HSF1, HSPA14, HSPB8, HUWE1, IBTK, ICA1, ICAM1, ICE2, ID1, ID3, IDH3G, IDS, IER5L, IFI27, IFI27L2, IFI35, IFI44, IFI44L, IFI6, IFIH1, IFIT1, IFIT2, IFIT3, IFIT5, IFITM10, IFNGR2, IFT57, IGF1R, IGF2BP1, IGF2BP3, IGFBP3, IGFBP4, IGSF11, IHH, IKBKG, IL13RA2, IL15RA, IL17D, IL17RD, IL18, IL1RAP, IL2RG, IL34, ING4, INSM1, INTS15, INTU, IQSEC2, IRAK1, IREB2, IRS4, IRX3, IRX4, ISG15, ISG20, ISX, ITGAM, ITGB2, ITPR1, IWS1, JHY, JRK, JUND, KANK2, KBTBD6, KBTBD7, KCNAB2, KCNE4, KCNH3, KCNH6, KCNK3, KCNMB4, KCNN3, KCNQ5, KCTD10, KDM5C, KEAP1, KIAA0319, KIAA0513, KIAA0753, KIAA1958, KIF15, KIF1A, KIF1C, KIF5C, KLC2, KLF10, KLHDC10, KLHL15, KLK11, KLK12, KLK4, KMT2C, KMT5B, KNDC1, KPNA4, KPNA6, KRABD3, KRABD4, KRT12, KRT19, KRT20, KRT75, KSR1, KYAT3, L1CAM, L2HGDH, LAMB3, LARP4B, LASP1, LATS2, LCN2, LDHA, LDLRAD1, LEO1, LGALSL, LIMK2, LPAR6, LRCH4, LRFN4, LRIG2, LRIG3, LRP1, LRP1B, LRP5, LRRC20, LRRC23, LRRC31, LRRC37A3, LRRC61, LRRC8B, LRRK2, LSR, LTBP1, LTBP2, LXN, LY6E, LYPD5, LYRM4, LZTS1, MACC1, MAF1, MAGED1, MAGEH1, MAGI3, MAGIX, MAN2A2, MAOB, MAP1A, MAP1B, MAP2K5, MAP3K2, MAP3K20, MAP4K3, MAPK15, MAPK8IP1, MAPKAP1, MAPKAPK3, MAPRE3, MARS2, MBNL3, MC1R, MCAM, MDH2, MDN1, ME2, MECP2, MED17, MED25, MED28, MED29, MELTF, METRN, METRNL, MFHAS1, MGA, MGAT3, MGAT5B, MICALL1, MID1IP1, MIEF1, MINAR1, MINDY3, MIOS, MKLN1, MKX, MLF1, MMEL1, MMP20, MNAT1, MOCOS, MOGAT2, MON1B, MOSPD1, MPP1, MPP2, MPST, MRAS, MROH2A, MS4A14, MS4A7, MSI1, MSL2, MSX1, MT-ND1, MT1G, MT1M, MTM1, MTMR12, MTMR2, MTOR, MTPAP, MTSS1, MTX3, MX1, MX2, MXD1, MYBPC1, MYH15, MYH3, MYLK, MYO1E, MYO1H, MYO5C, MYRIP, MYSM1, N4BP1, NAA50, NAB2, NADK, NAP1L3, NAPB, NAPRT, NBPF1, NCBP2, NCK1, NCOA5, NDE1, NDRG3, NDRG4, NDUFA1, NDUFS8, NDUFV1, NECAB3, NEFH, NEFL, NEIL1, NEIL3, NEK3, NES, NETO1, NEURL3, NEXMIF, NFASC, NFATC1, NFATC2, NFIA, NFXL1, NGEF, NGFR, NGRN, NHLRC2, NIFK, NIPA2, NKAIN1, NKAIN2, NKAP, NKD2, NLRC5, NLRP1, NMB, NMU, NOB1, NOM1, NPTX2, NPY, NPY4R, NR3C1, NSG1, NTF3, NTMT1, NTN1, NUAK2, NUDT19, NUMBL, NUP188, NUP205, NUP54, NUP88, NUPR1, NXPH4, OAS1, OAS3, OBSL1, ODAD1, ODAD3, OFD1, OGFOD1, OLFM1, OLFML3, OPLAH, OR51E1, OR51E2, ORC5, OSBPL5, OTUB2, OTUD5, OXSR1, P2RX7, P3H2, PABPC4, PADI2, PAG1, PAIP2, PANK1, PANX2, PARD3, PARP10, PARP14, PARP9, PAX3, PAX5, PCBP3, PCBP4, PCDHB10, PCLO, PCOLCE2, PCP4L1, PCYT1A, PCYT1B, PDE2A, PDK3, PDLIM3, PDP2, PDSS2, PDZD4, PDZRN3, PEA15, PEBP1, PELI2, PEX1, PFKFB3, PFN2, PGAP6, PGK1, PGLYRP2, PHETA1, PHEX, PHKA2, PHLDA3, PI4KA, PIGX, PIH1D1, PIM2, PIP5K1A, PKD1L1, PKHD1L1, PKN3, PKP2, PLA2G2A, PLA2G4C, PLA2R1, PLAAT4, PLB1, PLCG2, PLCL2, PLEKHG4, PLEKHS1, PLK1, PLOD2, PLOD3, PLPP1, PLSCR1, PLXNB3, PM20D1, PMAIP1, POGZ, POLA1, POLE4, POLG, POLH, POLR1B, POLR1C, POLR1D, POLR1E, POLR2D, POLR2M, POM121, POM121C, POMGNT2, POR, PORCN, POTEE, POTEG, POTEH, POTEM, POU2AF1, POU2AF3, POU4F1, PPARG, PPEF1, PPFIA1, PPFIA4, PPID, PPM1D, PPP1R10, PPP1R15B, PPP1R21, PPP1R9A, PPP2R5D, PPP4R4, PPT2, PQBP1, PRAG1, PRDM16, PREPL, PRIMPOL, PRKAA2, PRKAG2, PRKG1, PRMT2, PRNP, PROSER1, PROX1, PRPF18, PRPH, PRPS1, PRPS2, PRR14L, PRR29, PSD4, PSMB8, PSMB9, PSMC4, PSMD10, PSMD2, PSME4, PTCHD4, PTK2, PTPN14, PTPN18, PTPN5, PTPRE, PTPRH, PTPRN2, PTPRS, QKI, QSOX1, RAB11FIP4, RAB15, RAB5B, RAB6B, RAB9A, RABEP1, RABGGTA, RAC3, RAET1E, RAET1L, RARA, RASA3, RASGRP3, RASL11B, RASSF1, RASSF2, RASSF4, RBBP7, RBL2, RBM28, RBM3, RBM41, RBM43, RBP4, RCBTB1, RCC1L, RCC2, RCCD1, RCHY1, RDH12, REEP2, RELB, REPIN1, RERG, RET, RETREG2, REV3L, RFC4, RFPL2, RGMA, RGS10, RGS7BP, RHEB, RHEBL1, RHOD, RHPN1, RIBC1, RIC8B, RIMOC1, RIMS2, RINT1, RIOK1, RIPPLY3, RLIM, RMDN3, RMND5A, RNF113A, RNF13, RNF133, RNF168, RNF208, RNPEP, ROPN1B, ROR2, RPAIN, RPL26, RPL3, RPL4, RPL7L1, RPLP1, RPP38, RPRD2, RPS10, RPS25, RPS27L, RPS6, RPS6KB2, RRAGB, RREB1, RRP15, RRP36, RSAD2, RSBN1L, RSRC1, RTCA, RTKN2, RTL8C, RTP4, RUNDC3A, RUNDC3B, RYK, S100A9, S1PR3, S1PR5, SACK1H, SACS, SAGE1, SAMD11, SAMD5, SANBR, SAP30L, SAT1, SAT2, SCARB2, SCG2, SCN2A, SCN4B, SCNN1B, SCNN1G, SCRIB, SCYL3, SDAD1, SDC3, SDHD, SDK2, SEC22A, SEC24B, SEC62, SEH1L, SEMA3C, SEMA4G, SEMA5A, SEMA6D, SENP5, SERAC1, SERPINA1, SETD7, SETDB1, SETMAR, SFMBT2, SFR1, SFXN5, SGPP2, SH3BGR, SH3KBP1, SHANK2, SHE, SHFL, SHISA3, SHROOM1, SHROOM2, SHROOM3, SINHCAF, SIPA1, SKIDA1, SLC12A9, SLC15A1, SLC15A2, SLC15A3, SLC16A3, SLC19A2, SLC1A5, SLC22A17, SLC23A1, SLC25A18, SLC25A24, SLC25A4, SLC25A48, SLC27A4, SLC27A5, SLC2A8, SLC30A1, SLC33A2, SLC35A2, SLC35A3, SLC35B3, SLC35D2, SLC35F3, SLC37A2, SLC37A3, SLC39A6, SLC43A2, SLC4A2, SLC4A3, SLC52A2, SLC5A4, SLC6A17, SLC6A8, SLC7A6, SLC9A9, SLFN11, SLFN12, SLFN13, SLTM, SMARCB1, SMC1A, SMC4, SMCHD1, SMIM13, SMS, SMTNL1, SNAP23, SND1, SNRK, SNTA1, SNX18, SNX29, SOCS3, SOCS6, SOWAHA, SOX2, SOX21, SP100, SP110, SP5, SPACA9, SPAG16, SPAG4, SPAG5, SPAG8, SPATC1L, SPATS2L, SPG11, SPIDR, SPIN4, SPPL2A, SQSTM1, SRGN, SRP72, SRPX2, SRSF8, SSBP1, SSBP3, SSH3, ST6GAL2, ST6GALNAC4, STAG2, STARD3NL, STC1, STEAP3, STK32A, STK32C, STMND1, STON1, STOX2, STX2, STXBP1, STXBP6, STYK1, SULT1B1, SUPT3H, SUSD5, SUV39H1, SUV39H2, SVIP, SYNE3, SYNM, SYNPO2, SYP, SYPL1, SYT13, SYT7, TACC1, TADA2A, TAF10, TAF1D, TAF6, TAF9B, TANGO6, TAP1, TAP2, TAPBPL, TARBP1, TBC1D13, TBC1D22B, TBC1D24, TBC1D25, TBCCD1, TBL1X, TBX15, TCEAL3, TCEAL4, TCERG1L, TCP11L2, TDRD1, TEAD1, TEAD3, TFAP2C, TFE3, TFG, TGM2, THEM6, TIAM1, TIGD5, TIMM17A, TIMM21, TIMM9, TIMP3, TIMP4, TINCR, TLCD1, TLCD5, TLR4, TLX1, TM6SF1, TMEM120A, TMEM121, TMEM132A, TMEM135, TMEM14C, TMEM158, TMEM170B, TMEM178A, TMEM183A, TMEM185A, TMEM187, TMEM200B, TMEM203, TMEM213, TMEM238L, TMEM243, TMEM33, TMEM59L, TMEM79, TMEM86A, TMOD2, TMOD3, TMPRSS3, TMPRSS4, TMSB15B, TMUB1, TNFAIP1, TNFAIP2, TNFRSF10A, TNFRSF10B, TNFSF8, TNNI3, TNPO3, TNS1, TNS4, TOP1MT, TOP2A, TOP3B, TPI1, TPPP, TRAF1, TRAFD1, TRAPPC14, TRAPPC2, TRAPPC8, TRAPPC9, TREX1, TRIM21, TRIM24, TRIM29, TRIM36, TRIM43, TRIM59, TRIM9, TRIP11, TRIP6, TRMT13, TRMT1L, TRMT5, TRMT61A, TRPC1, TSHZ3, TSLIG1, TSPAN10, TSPAN13, TSPAN7, TSPAN9, TSPYL2, TSR2, TTC14, TTC7A, TTLL11, TTYH2, TUBA1A, TUBA4A, TUBB3, TUBB6, TULP4, U2AF2, UAP1, UBA1, UBA7, UBE2D1, UBE2H, UBE2L6, UBE2V2, UBN2, UBQLN2, UBR2, UGGT1, UGT2B17, ULK3, UNC45A, UPF2, UPRT, URB2, URM1, USO1, USP11, USP14, USP24, USP27X, USP5, USP51, USP9X, UTS2B, VARS1, VDAC3, VIM, VLDLR, VMA21, VPS33B, VSIG10, VSIR, VTN, VWA5B1, VWA5B2, WASHC2C, WASHC3, WDR13, WDR18, WDR45, WDR53, WDR5B, WNT10B, WNT5B, WT1, WWC1, XAF1, XG, XIAP, XPO5, XTBD1, XYLT1, YIPF3, YWHAG, YWHAZ, ZBTB18, ZBTB7C, ZC3H12B, ZC3H12C, ZC3HAV1L, ZC3HC1, ZC4H2, ZCCHC12, ZDHHC11B, ZDHHC2, ZDHHC3, ZFAND2B, ZFYVE16, ZMAT2, ZMAT3, ZMYND10, ZMYND19, ZNF117, ZNF136, ZNF148, ZNF182, ZNF185, ZNF189, ZNF226, ZNF251, ZNF263, ZNF274, ZNF28, ZNF280D, ZNF3, ZNF318, ZNF326, ZNF331, ZNF394, ZNF398, ZNF404, ZNF471, ZNF496, ZNF525, ZNF560, ZNF561, ZNF583, ZNF587B, ZNF610, ZNF623, ZNF665, ZNF674, ZNF689, ZNF696, ZNF7, ZNF70, ZNF710, ZNF74, ZNF746, ZNF765, ZNF777, ZNF783, ZNF784, ZNF786, ZNF787, ZNF800, ZNF813, ZNF814, ZNF83, ZNF845, ZNHIT1, ZP3, ZSCAN21, ZSCAN25, ZSWIM6, ZWINT
Column: jci-133-162148-s219.xlsx-Figure_4D-Unnamed_0
Caption: Supporting data values

Paper: PMC10645377
